Source: Rummagene, which extracts columns of genes from supplementary tables. Genes are given as human symbols even where the study used another organism, and not in the table's order.

Genes (18): CDKN1A, RHOB, KLF5, TP53, RB1, CDKN2A, STAG2, HRAS, RXRA, PIK3CA, FBXW7, FGFR3, KMT2D, TSC1, ELF3, ERCC2, KDM6A, ARID1A
Column: 41467_2019_10873_MOESM3_ESM.xlsx-Fig_1b-Genes
Caption: on cBioPortal for Cancer Genomics with the identifier https://www.cbioportal.org/study?id=utuc_cornell_baylor_mdacc_2019. The source data underlying Figs. **1a**  Source Data

Genes (41): ERCC6, POLI, BRCA1, PNKP, RECQL5, RAD51C, POLE, RAD51, RFC3, PARP1, UNG, RAD23B, DDB1, NBN, RAD52, TDG, FEN1, MNAT1, MSH2, RAD9A, XPC, MUTYH, LIG4, PARP3, BRCA2, MLH1, POLD1, CCNO, BLM, REV1, DDB2, MSH6, RPA1, XRCC6, ATM, RAD23A, EXO1, XRCC4, XRCC3, RAD1, POLL
Column: 41467_2019_10873_MOESM3_ESM.xlsx-Fig_2a-DDR_gene
Caption: on cBioPortal for Cancer Genomics with the identifier https://www.cbioportal.org/study?id=utuc_cornell_baylor_mdacc_2019. The source data underlying Figs. **1a**  Source Data

Genes (24): KRT14, DES, COMP, KRT20, PGM5, CTSE, CXCL11, UPK2, PI3, SAA1, SHH, UPK1A, SFRP4, DSC3, KRT6A, GSDMC, CLDN3, SNX31, C7, CRTAC1, KRT5, TGM1, TWIST1, FGFR3
Column: 41467_2019_10873_MOESM3_ESM.xlsx-Fig_3b-Gene_Symbol
Caption: on cBioPortal for Cancer Genomics with the identifier https://www.cbioportal.org/study?id=utuc_cornell_baylor_mdacc_2019. The source data underlying Figs. **1a**  Source Data

Genes (371): NOC3L, SNRPD1, PLAAT3, SPC25, TKT, ALDOC, BOLA3, ARMCX3, PRC1, EXO1, KRT80, VRK1, HMGCR, UBE2S, DEPDC7, QNG1, MAD2L1, KIF14, LGALS1, IQGAP2, PTX3, FASN, MMP12, FOSL1, CMSS1, FJX1, RFC2, TIPIN, CD320, LIPG, SOX7, CDCA3, SLC7A11, WT1, FAR2, MCM5, ADGRF5, MRTO4, UHRF1, SERPINH1, ATIC, C16orf54, LDLRAD3, SREBF1, TRIP13, ELOVL6, ATAD2, B9D1, CLEC2B, MCOLN3, ART3, CTPS1, CYB5B, HOMER1, LDHA, CEP55, GINS1, FEN1, SDR16C5, NME4, PIWIL1, F2R, SPRED1, CDC6, GMFG, SLC1A6, LSS, SCML1, COL4A2, LMNB1, OIP5, STARD4, ODC1, RFC4, MYBL2, CKS1B, C1QBP, PEG10, RAD51AP1, TRIP6, MCM2, ADORA2B, FANCI, CDKN3, RUVBL1, PPIL1, SIGMAR1, ITPRID2, ZNF415, GJB2, C1RL, MCM7, C1GALT1C1L, ANKRD6, CDC45, CSRP2, C5orf34, PTTG1, GCSH, TMEM64, MMP10, FDPS, ABCG2, NUDT1, EEF1A2, EXOSC8, DDIAS, RAD54B, CENPK, EBP, ZNF367, GPI, PFAS, ZWILCH, MMAB, PLAT, DLGAP5, DUSP5, MASTL, SPDL1, MMP1, KIF15, TPRG1, SNRPF, MDK, GDA, NSD2, LDLR, MAMDC2, SOX9, ASPM, TACC3, NME1, BLM, MCUB, FIBCD1, POLD2, CDC20, INSIG1, UBE2E2, GSAP, TMEM97, DBF4, SMC2, NCAPH, SULF2, APOO, ALDH3A1, SPP1, GPAT3, DONSON, NID1, SHCBP1, LMNB2, NEMP1, NECTIN3, ACSL3, FAM216A, CHAF1B, IPO5, FGFR3, SGO2, CENPU, HMGCS1, RBBP8, LGR5, CDCA7, ARHGEF6, PHLDA1, MCM10, S100A2, THOP1, CCDC86, TMEM139, DTL, MVD, PLA2G4A, SRM, MELK, MYADM, KRT5, AURKA, CCNB1, ECT2, MICB, TMEM231, FABP4, DNA2, CHEK1, DDX39A, WDHD1, CCNA2, IFI27, CKS2, ORC6, ATP5MC1, LRP8, CENPV, FGFBP1, CYP24A1, SAPCD2, ACAT2, RRM2, FKBP5, CXCL11, EEF1E1, PLK4, AMD1, TEX30, ZWINT, SLC2A6, GPX3, SKA3, OXGR1, NSDHL, CENPW, NAP1L5, F2RL1, PRIM1, ARHGAP11A, ORC1, CKAP2L, RLN2, ALYREF, IDI1, TP53, TAF1A, LBR, FSCN1, CCN1, NOP58, CHAC2, NCAPG, UBE2T, KRT23, MCM6, SNRPA, PIGW, NT5E, CENPE, SPAG5, KIF4A, POLE2, C6orf141, SPINK4, HMX2, EPHX4, TSPAN12, IL1RAP, ACCS, STIL, BRIP1, POFUT4, SLC16A1, COL4A1, KIF2C, RNASEH2A, NRGN, DUSP6, PSMD14, DCP1B, ME1, TLR4, WDR4, PSMA7, FOXM1, NDUFAF2, HSD17B7, CNN3, DEPDC1, SNRNP25, DHCR7, PCSK9, CENPM, PRPSAP2, TK1, TFPI2, COPS3, ACSS2, FLVCR1, SQLE, MCM4, GOT1, TFF1, ACLY, FDFT1, CCNE2, LOXL1, PAM, SMKR1, FABP5, ETV4, TTK, LRRN1, KIF18A, SLC45A3, BCL2L12, SMIM3, ERCC6L, GPCPD1, PSRC1, GPC4, CALB1, SCD, PNP, PKIA, HCLS1, UNG, EPDR1, MNS1, HMMR, C9orf40, TUBG1, TCEAL8, DAZAP1, CYP4F11, SMYD3, CRY1, GABBR2, DEPDC1B, PLAGL1, S100A4, RYR1, CDC7, AEN, PCDH7, MSMO1, RRM1, TOX2, ETV5, LYAR, NPM3, IER3, SPRY2, APOBEC3G, ITGA2, UCHL3, CTNNAL1, PAICS, ZIC2, MCM8, SPA17, TMEM47, SKA1, SLC25A13, PBK, ANXA10, TMEM38B, CENPH, CPVL, FGD5, NUF2, DPEP2, GINS3, CA2, MND1, MTFP1, PPIF, CDK1, S100A9, BUB1B, SLC20A1, DHFR, CDC25A, ANLN, PUS7, DNMT1, PNPLA3, PLK1, EPHA7, SHISA2
Column: 41467_2019_10873_MOESM3_ESM.xlsx-Fig_4d-Downregulated_genes_FGFR3_shRNA_Dox_vs_Ctrl_Dox
Caption: on cBioPortal for Cancer Genomics with the identifier https://www.cbioportal.org/study?id=utuc_cornell_baylor_mdacc_2019. The source data underlying Figs. **1a**  Source Data

Genes (341): PRKCD, H2AC6, CALCOCO1, COXFA4L3, MAGEA6, SERPINB2, SORCS2, SMIM5, COL5A1, PPP1R3B, PDZK1, MUC16, BCAS1, CCDC69, RASSF5, ATL1, ID2, TJP3, GRHL3, VTCN1, PRR15L, SEMA3E, TLCD2, MUC15, AOC1, CCDC80, METRNL, EDN1, LBH, GPR87, GABRP, SGPP1, ALOX5, MAB21L3, CDC42EP3, SOWAHA, ADM, MBOAT1, CRISP3, ZNF431, LYN, HPGD, SELENOP, APCDD1, MVP, BTN3A3, UPK1B, SMAGP, TMEM140, MBIP, OLFML2A, LRATD1, LMO4, FOXO4, TMEM79, GAB2, ARHGAP42, TGFBI, NBEA, ENPP5, SYTL2, SLC29A3, HEPACAM2, SRD5A3, DUSP9, OSR2, SIDT2, TSPAN8, KBTBD11, DBP, SGMS1, ST6GALNAC1, BDKRB2, BBOX1, ANXA9, GLRX, PLAU, DHRS2, ADIRF, FAM78A, SPOCK1, BICDL2, DAPK2, DUSP10, PCK1, ELF3, ABCA5, NDRG1, CLIC3, CASQ1, CYP4B1, SNX30, RAB36, PFKFB3, GLIS2, MISP, PLEKHS1, BMP2, SP6, TIMP2, SYBU, MAN1A1, ERP27, SORBS2, CFD, PLAG1, UBL3, MB21D2, COL4A4, PLPP3, GGT6, TMTC2, TNFRSF1A, COL18A1, BAMBI, H2BC21, PLAAT4, KAT2B, GIMAP2, RNASE4, ZBED2, TNFSF10, DNAJB2, GPNMB, FGD4, REL, GCLC, MYO1E, TMPRSS2, ARRDC3, CCDC9B, TLR3, BEX5, RIPK4, HOXA5, NTN4, KRT15, F5, UBE2L6, TCIM, MAFB, TIMP3, AKTIP, NAALADL2, ABAT, CTSS, MGAM, SLITRK6, AHR, LRG1, CPAMD8, ASS1, TLE2, FRK, CYRIA, STARD5, HS6ST3, SLC46A3, SH3BGRL, TBC1D9, SLC12A6, SAMD9, CYBRD1, AGR3, SLC17A5, HCFC1R1, SASH1, EFEMP1, ID3, PROC, FOXO6, DSC3, ACVR2A, CPEB4, ALPP, DEGS2, CYP4F12, SELENOW, TRIM16, CNOT12, SPTLC3, LAMB3, HOXA1, CARD16, CLCA4, CD55, CLDN23, ZSCAN31, RHOV, GBP2, IRAG2, OLR1, UCP2, NCF4, MPPED2, PEPD, DAPL1, PSAP, BST2, BPGM, RALGAPA2, SPATA17, VSIR, ARL6IP5, PTPRM, MSMB, ZNF404, ID1, IGFBP3, FYB1, PIK3C2B, TRIM31, HSD11B2, ENPP4, CLDN8, SVIL, RASSF2, TENT5A, RAPGEF4, PPP1R1B, PSCA, GDPD3, SULT2B1, SPINT1, CYP1A1, COL12A1, PLA2G2A, TRIM9, CYP4F3, IL1R1, MYCL, VWDE, SYTL1, PCYOX1, SAMD9L, OPN3, C6orf132, SYTL5, GNG4, KCND2, EPYC, ID4, NCEH1, MUC20, UPK2, GKN1, DKK1, TCF7L1, ST6GALNAC2, FOLR1, EGFL6, SLC39A2, ZNF763, FAM110C, SCNN1B, SERPINF1, CPQ, RNF128, SPAG17, UPK1A, TMCC3, LY6D, PDE8B, ZNF436, ABCG1, EYA2, UPK3B, POU2F3, IGFBP2, PLEKHF2, SCNN1G, CRYBG2, PWWP3B, ALDH3B1, ABLIM3, MTUS2, GPR137B, PLPP1, MEIS1, C1orf116, ANKS1A, ATP6V1B1, IFIT1, MX2, VGLL3, DNAJC28, ZNF229, EPHA4, PBX1, NUDT7, NFKBIA, TNFSF15, CEACAM6, ABCA12, TRIM22, PCDHB14, RHPN2, ZNFX1, ITLN1, TNS1, CGN, PTGER4, MYLIP, ATP1A4, SEMA5A, SNX31, EMX2, JDP2, CTSB, MMRN2, ZHX1, FGD3, H2BC5, IRF9, BIK, EFNA1, MAB21L4, GPD1L, NUAK1, SLC35A1, PLEKHG1, MUC1, ZNF185, TMC4, SQOR, OPTN, RTP4, SORD, POGLUT3, CYP2F1, NEBL, FLRT3, ST3GAL1, TP53INP2, IL1RN, BPIFB1, LURAP1L, PPL, TRANK1, RAB33B, ATP2B4
Column: 41467_2019_10873_MOESM3_ESM.xlsx-Fig_4d-Upregulated_genes_FGFR3_shRNA_Dox_vs_Ctrl_Dox
Caption: on cBioPortal for Cancer Genomics with the identifier https://www.cbioportal.org/study?id=utuc_cornell_baylor_mdacc_2019. The source data underlying Figs. **1a**  Source Data

Paper: PMC6611775
